Source: Rummagene, which extracts columns of genes from supplementary tables. Genes are given as human symbols even where the study used another organism, and not in the table's order.

Genes (6): ALDH1A1 CD24 CD44 KIT PROM1 THY1
Column: fphar-13-768556.nxml--CSCs_Marker
Caption: et al., 2017. Some various CSCs markers with their unique characteristics were reviewed in **Table 1**  Most frequently applied markers for cancer stem cells isolationCD44CD133CD117CD90CD24ALDH1P63

Paper: PMC8899123
